Gene lists read by software from the paper's tables and supplementary files (Rummagene). Names were converted to human gene symbols, whatever the organism studied; row order is not kept.

Genes (34): AKAP13, ARHGEF2, ATP5F1B, ATP5PB, BASP1, CAPRIN1, CCT2, DBN1, EEF1A2, EIF2S1, EIF2S2, EXOSC10, EXOSC9, GTPBP4, IGF2BP1, IGHMBP2, LRRFIP2, MAP7, MTREX, NOP53, PES1, PPP1R9B, PRMT5, PRPF19, PRPF8, PUM3, RSF1, SART1, SLC25A5, SNRPD1, SNRPD3, SYNCRIP, TARBP2, YBX3
Column: 2045-3701-1-9-S1.XLSX-Sheet1-Alternative_symbol
Caption: Figure **1**  Additional file 1Supplementary Table S1. Pubmed ID, gene name, functional description, hits in proteomics study and alternative symbol for TRBP-interacting factors  Click here for file

Paper: PMC3125213
